Source: Rummagene, which extracts columns of genes from supplementary tables. Genes are given as human symbols even where the study used another organism, and not in the table's order.

Genes (12): CRYBG1, CD82, CADM1, ST14, IL24, ST13, ST18, MMP11, DENND2B, ST7, KLF6, RECK
Column: mmc1.xlsx-Manifest-ST1

Genes (78): WFIKKN1, ADAM22, TNR, EDA2R, CRTAM, NTRK3, MAPT, LAT, NMNAT1, RGMA, ADAM23, LAIR2, SMOC2, SIGLEC1, DRAXIN, RSPO1, JAM2, PLXNB3, CD38, MATN3, EZR, BCAN, FLRT2, TMPRSS5, EFNA4, MANF, CSF2RA, GPC5, CD300C, CADM3, SCARB2, PDGFRA, PVR, FRZB, NAAA, TNFRSF12A, EPHB6, NRP2, LXN, KYNU, SCARA5, CPA2, NCAN, PRTG, ROBO2, CDH6, GZMA, SPOCK1, GFRA3, MSR1, NTRK2, CD200, CLEC1B, CTSS, LAYN, CD300LF, SMPD1, MDGA1, DDR1, ASAH2, CTSC, GDNF, VWC2, CLEC10A, CDH3, CNTN5, NBL1, PLXNB1, THY1, CPM, TNFRSF21, CD200R1, HAGH, RGMB, ACVRL1, NGF, UNC5C, SCARF2
Column: mmc1.xlsx-ST2-ProteinInfo-Protein

Genes (91): CD200R1, NRP2, GDNF, HAGH, GFRA1, CPA2, BCAN, GPC5, CTSS, PLXNB3, CDH3, BMP4, DDR1, SMOC2, SMPD1, GZMA, FRZB, MANF, RGMB, SPOCK1, MAPT, ROBO2, EDA2R, CPM, SCARA5, NAAA, TNFRSF21, MATN3, SCARF2, NRCAM, CDH6, ACVRL1, GFRA3, CSF2RA, TMPRSS5, CLEC1B, CD38, THY1, TNFRSF12A, NCAN, CADM3, SCARB2, SIGLEC1, FCRL2, CTSC, NBL1, NMNAT1, PVR, MME, PLXNB1, CD300C, ADAM22, IL5RA, KYNU, MSR1, MSTN, LXN, CD300LF, UNC5C, ADAM23, RGMA, RSPO1, MDGA1, DKK4, WFIKKN1, EFNA4, NTRK3, CNTN5, ASAH2, CD200, FLRT2, CRTAM, CLEC10A, LGALS8, PRTG, EPHB6, LRPAP1, VWC2, DRAXIN, LAT, EZR, CSF3, ULBP2, LAIR2, NTRK2, JAM2, TNR, LAYN, PDGFRA, SIGLEC9, NGF
Column: mmc1.xlsx-ST2-ProteinInfo-Gene

Paper: PMC11868953
